Source: Rummagene, which extracts columns of genes from supplementary tables. Genes are given as human symbols even where the study used another organism, and not in the table's order.

Genes (59): PI4K2A, TULP4, ASB15, PACC1, TNFRSF25, RD3, PRAMEF1, PLCL2, NUDT12, SLC6A6, ERAP2, PDCD11, PDE12, NRAP, BTBD2, CELA1, GOLGA6L2, BRD10, POP1, NOL9, ZFPM1, GNAS, PLPPR3, KIAA0825, ZNF595, FBXW4, DISP3, CCDC150, AGAP3, ANKUB1, AHNAK, GLDC, LIAT1, ARID1B, ZNF492, KRT76, TXNRD3, KEL, PLEKHG5, SLF2, BATF3, USH2A, LURAP1L, MIER2, ZNF555, ATAD2, DIP2C, ATN1, ATXN3, MADCAM1, ZNF518A, NRP2, KLHL21, TAF4, ARSK, PHACTR3, MGAT4D, RASA1, MARK1
Column: ACN3-5-1617-s002.xlsx-SNVs-gene_symbol
Caption: II‐9. All homozygous rare coding variants detected in II‐8 and II‐9 are listed in **Table S1**  Table S1: Homozygous rare coding variants detected in individuals II‐8 and II‐9. Coordinates in hg19  Click here for additional data file

Paper: PMC6292187
